Paper: PMC12676031
Source: Rummagene, which extracts columns of genes from supplementary tables. Genes are given as human symbols even where the study used another organism, and not in the table's order.

Column: CN-23-14-1939_SD1.pdf-8-Gene_Name
Genes (23): MPHOSPH8, WDR75, USP36, EXOSC2, DCAF13, UTP3, NOP14, UTP18, BAZ1B, USP34, DNTTIP2, NGDN, UTP11, MAK16, NAT10, IMP4, DDX49, HEATR1, EXOSC4, NOL11, UTP6, NOL8, RRP8
